Paper: PMC13776370
Gene lists read by software from the paper's tables and supplementary files (Rummagene). Names were converted to human gene symbols, whatever the organism studied; row order is not kept.

Column: 13195_2026_2161_MOESM1_ESM.docx-4-Unnamed_0
Genes (5): SDHA, IPO8, TOP1, UBE2D2, PES1
